Gene lists read by software from the paper's tables and supplementary files (Rummagene). Names were converted to human gene symbols, whatever the organism studied; row order is not kept.

Genes (5): BAG6 CLIC1 PRB3 C6orf47 GPANK1
Column: materials-19-00366.nxml-Table_3-

Paper: PMC12842988
